Paper: PMC11585172
Source: Rummagene, which extracts columns of genes from supplementary tables. Genes are given as human symbols even where the study used another organism, and not in the table's order.

Column: 13578_2024_Article_1326.nxml-Table_1-BRD_protein
Genes (5): TRIM28, BRD7, SP100, BRD9, SMARCA4
